Paper: PMC7541939 (part 2 of 2)
Gene lists read by software from the paper's tables and supplementary files (Rummagene). Names were converted to human gene symbols, whatever the organism studied; row order is not kept.

Column: Table_2.XLSX-Cluster_0_x_Cluster_3-ID
Genes (1391): NUDT16L1, RUNX3, ACLY, IMPDH2, C1QC, ARHGEF3, SAMD9L, IL7R, CCL2, OLFML3, FOSB, MGAT4A, ARPC1B, H2AZ1, TAF10, TLR2, MMP14, GRN, RPL7A, USP7, ATP6V1E1, STAT1, MRPL28, MIER1, TBC1D10B, FOXP1, IER2, SMARCD2, NIBAN1, FKBP1A, EPS15, MARCKS, GNG5, PRKAR1A, COQ10B, MYL12A, IRGM, SLC15A3, DYNLL1, SMC6, DDB1, SRSF9, LST1, EEF1G, NDUFS8, DNM2, SELENOK, F13A1, RPL29, RIPK1, TOR1B, CCL24, ARF5, NEDD8, NDUFA2, MAN2A2, SUMO3, PIN1, MIDN, DDX17, SERTAD1, BST2, PARP14, RPL27A, DYNLT3, ATP5F1C, APRT, C4B, NDUFB3, PPP1CC, RAB11FIP5, MSRB1, PPP1R11, RAB3IL1, CYSLTR1, NUPR1, EDEM2, MLF2, ATP5MC3, VMA22, ATP2B1, SLC8B1, SELENOH, BIN1, PPP4R2, APOBEC1, SLC25A3, NDUFS7, AAMP, PKM, RNF149, MT-ND4, C5AR1, RPL4, PPIB, CELF2, TSPAN13, RGS1, SPOP, RPS18, IL1RN, ANXA4, TXN2, PTPRA, CADM1, PTPRO, SWAP70, CEPT1, TRIM41, DAZAP2, ZNRF2, SERPINB8, CTSB, SDC3, PDIA6, SLC25A5, MAT2A, RNF141, DDX18, MARCKSL1, CDK2AP2, LYSET, SLC9A9, TBC1D14, VASP, MAPK14, ARL11, CCNL1, SEL1L, AP2A2, CEBPA, UBE2Z, KCNJ10, LYPLA2, RPS24, FGL2, CXCL16, RBMS1, ARL6IP1, LGMN, FCGR2B, OSBPL8, SFI1, KCTD12, ARPC4, LIFR, LILRA5, SPAG9, SMIM15, YWHAH, PSMD13, ATP1A1, FRMD4B, MYADM, MED29, MAPRE2, RPS4X, FBRSL1, MDH2, SCAF11, STRN3, N4BP2L1, AS3MT, RTF1, LBH, ZFP36L1, GPX3, RBPJ, CSRNP1, RPS17, TAP1, ATP5MG, DNASE2, CTSL, WLS, PXN, CCL4, EEF1B2, FYB1, ZMYND15, RHEB, MALT1, BNIP2, GPR137B, RPL11, DPM3, EEF1A1, HSPA5, COTL1, RPL28, ATP6V1A, TALDO1, UBB, OGFR, SDHB, EIF3E, RPS25, ITGB1, NENF, CDC42, IGSF6, BHLHE41, DUSP1, CPNE3, GPS2, ATF4, RPLP1, RPL9, FGD4, RPS13, MGST1, RAB7B, SBF2, TSPAN14, RALY, CHMP4B, DCK, EXTL3, MGAT5, EDNRB, CD36, RPL17, SPI1, CLTC, SIGLEC1, CMKLR1, SLA, ANP32B, RNF144B, LAPTM4A, MAPK3, HNRNPAB, EMD, RPL24, NAAA, TGIF1, THEMIS2, ARHGAP5, TM9SF2, UBC, USP4, ATP1B3, ADAP2, CORO1C, SCAMP1, PPP2R5C, FXYD5, TGFB1, PPP1R12C, MT-ATP6, ALDOA, HCST, PLEKHB2, IER3, DAD1, ATP5ME, CPSF6, SCP2, CORO1A, PROS1, CD86, BAG1, PLTP, BIN2, CELA1, RCBTB2, STARD8, SYS1, TFRC, RAD21, DTX4, CD82, MORC3, GNAI2, FAM117B, EPS8, FGFR1, CORO1B, SELENOW, ZBTB20, TMCC3, FABP5, N4BP1, SBNO2, SORL1, RCN3, PPP1R15A, CFL1, BAX, RPS11, OGFRL1, HCLS1, CITED2, RAB8B, ELMO1, RPL23, TMEM106A, CDC50A, RIN2, AP2S1, PLBD2, HNRNPM, TMEM176B, GLUL, TSPAN33, HNRNPK, SDF2L1, SH3BGRL3, PMEPA1, HSP90B1, GMFB, CYTIP, AKIRIN2, PLAC8, HINT2, KLF3, RPL12, PRUNE2, SEMA4D, ATP6V1B2, SNF8, AP2M1, COX5B, HSBP1, YTHDC1, RPL34, EIF3K, ARSB, CCRL2, LIMD2, CYCS, SLC61A1, RPL39, ZEB2, FXYD2, ACSL4, PRDX5, UBE2D1, RPL8, SESN1, IRF1, CTSS, ACP5, NUBP1, RPS19, ALKBH5, IVNS1ABP, GLUD1, SAMHD1, YWHAZ, ALYREF, TENT5A, ATP5F1A, TIMP2, EPSTI1, LRRC3, MAPKAPK3, MBNL2, CTDSP2, PTPRJ, PPFIA4, CD38, UBL5, GNAI3, MTSS1, SLC71A1, RETREG1, JAML, DENND5A, MAT2B, WARS1, PGAP6, SCAMP5, FOS, GDA, POLR2M, HEXB, HPRT1, BHLHE40, MAP4K4, DNAJC3, MRPS15, GTF2H2, USP2, RPL37, CAMK1, RPL26, ADIPOR1, MRPL54, PPDPF, EIF4G2, PGLS, CENPB, MRPL36, VAMP8, CPT1A, COX7B, TECR, AZIN1, ABCA1, VCAM1, FAM43A, ATP5F1B, E2F4, PLXDC2, CDC42SE2, SNX9, ALOX5, UQCRC1, GPCPD1, TPT1, BLVRB, SARAF, UQCRH, PPP1R9B, RPS20, PSMB10, RGS2, CLEC10A, DENND1A, ITGAM, SERINC3, WNK1, ALOX5AP, RPS6KA3, CYBA, JUND, GUSB, EGLN2, SUSD6, APBB1IP, CLK1, HEXA, SNX2, RAB31, FAM120A, CTSZ, SDF2, DAB2, TMSB4X, GMFG, S100A11, MFSD1, MRPL42, RGS10, ARAP1, HSPE1, DYNC1H1, RPL27, SPPL3, RPS8, U2AF2, RPS9, RTN4, PSMB7, H3-3A, GNGT2, EIF3H, TOR2A, NXF1, DOCK10, IFNAR1, TIMD4, IFITM2, G3BP2, PSMB2, PDCD6IP, ANXA7, GUK1, NPTN, TGFBR1, SCPEP1, UBE2G2, MAN2B1, TUT7, WWP2, ATP5F1D, EDF1, NFAM1, SLAIN2, SRI, GGA1, RPL13, TSPAN3, LTC4S, SMAD7, NAV1, GLIPR1, PCBP1, STAB1, MRPL4, ZNFX1, SNX30, NINJ1, COX6B1, SPIN1, QSOX1, SYNGR1, LY6E, PTPN18, ETF1, HK2, TNRC18, SELENOT, SLC12A7, HILPDA, EFR3A, COLGALT1, PTMS, GDE1, TOR1AIP2, RNPEP, VSIR, EIF3F, RALBP1, PPIA, CXCL14, RPS16, SDC4, RPS6, NUDT18, MOB1A, TSLP, GSTO1, GAS6, AFTPH, MGAT1, CD9, LDHB, SPP1, IFI44, PHC2, TCN2, HMOX1, PLXND1, SNRNP70, NUCLEOLIN, TANC2, IGBP1, RPS3, VAMP3, MT-ND2, DUSP6, ATP5PF, PLAAT3, ITSN2, GCH1, TP53, MORF4L1, PTPA, PDGFC, SSBP4, CD63, SRA1, PPP3CA, GNPDA1, NOP53, LGALS8, CD37, SRSF2, TPPP3, GOLPH3, ADAMDEC1, S100A6, SOD1, RBM39, AXL, TRABD, TMEM51, NDUFB7, NCOA4, SLC43A2, RPS15A, DTX3L, RNASE4, ZYX, EWSR1, RNASEL, ITGA9, CHMP5, PCNX1, TMEM256, B4GALNT1, DGAT2, STX12, DHRS3, NFE2L2, PEPD, UBTF, APLP2, ATP6V1G1, MINDY1, LMNA, PSME1, OSBPL9, CSNK2A1, CD164, TNS1, GRINA, SCIMP, ZFP36L2, NPL, HNRNPF, SNX3, LAP3, PLA2G7, MICOS10, CIITA, ARL4C, MAN2A1, GPX4, BASP1, GCNT2, ELF2, YBX1, NUCKS1, ARL6IP5, FBL, BRD2, CD47, CTTNBP2NL, BAZ1B, SSR2, TMEM176A, PLD4, RAB22A, WDR45B, OXCT1, TMEM234, ING2, DUSP22, TAB2, ARPC2, RHOG, IER3IP1, HAL, PIAS1, SPTY2D1, NCKAP1L, YTHDF1, LITAF, XDH, NAMPT, STK17B, NFKBIA, WDR26, CCDC12, KLC1, RNF213, ANXA2, TSC22D3, ACBD6, TM9SF3, DDX3X, CAMK2D, HPS3, SLFN5, RPL3, USP25, DNAJC7, PRKACB, APP, SLAMF9, TLE1, UQCR11, SMIM11, FLCN, GALNT1, CHRAC1, IL1R2, MAP3K11, PDLIM5, TIMM8B, HEBP1, CCR2, PHF3, SENP2, PID1, ANP32A, REL, GPR160, ETNK1, COX14, PFN1, COA5, EIF3L, CAMK1D, ENTREP1, BAD, PILRA, SLC23A2, RPN2, GAPDH, STAG2, S100A10, EMC1, BIRC3, TSPO, TRAPPC6B, SERF2, RNF121, CDK6, VAT1, CP, ATP5MC1, SAP30, TUBB2A, PPIE, PIGQ, TCEAL8, UHMK1, REPS2, ECM1, RILPL2, PTOV1, PPT1, TSEN34, RPL37A, RAMP1, GNB1, NUCB2, LUZP1, AMZ1, POLR1D, GLS, ISCU, PURA, PRELID1, PTBP3, SPTBN1, UCP2, MAP3K1, NCEH1, PARP9, TMEM119, PIM1, CD52, TOMM34, UBE2J1, PPM1A, ADGRG5, TXN, CD300A, SLAMF8, MRPL52, DOK2, LYN, MBNL1, TENT5C, AP1B1, CD302, NCF4, MAP7D1, PNP, RPL32, CSTB, LPAR6, EIF4EBP2, MAOA, CD2AP, CAST, GABARAPL2, JUN, TWF1, SRSF11, AIF1, PUM2, REX1BD, APMAP, RNH1, SFT2D2, PPP1R15B, KLF6, FCHO2, SERP1, SMPDL3A, RAB2A, ABCC3, TMED7, DUSP2, HIF1A, EP300, TOMM20, DOCK2, TZMP1, TRPV4, TSPYL1, ELK3, TBXAS1, CNIH1, IRF2BP2, FCGRT, ZFP91, DUSP3, RPL14, MPC1, YPEL3, IRF5, LAT2, MAPK1, CD14, MMP12, DYNLT2B, TYROBP, ATP6V0D1, STK4, EIF4E2, ACADM, RPLP0, DOCK4, TNFSF13B, RHOQ, SNX5, HNRNPA2B1, PPP1CA, RTRAF, COL14A1, PRDM1, SUMO2, IFITM3, SGPP1, EIF4A1, BRI3, CCL8, NDUFAF8, ATP6V1H, TCP1, ARL5C, TRIM25, SQOR, FCGR1A, NR4A3, GDF3, PMP22, ANKFY1, BCAS2, MS4A7, PDGFA, PTP4A2, RGL1, ETFB, EMILIN2, ARL8A, NFKBIZ, TAX1BP3, CST3, PAK1, LY96, SREK1IP1, HEXIM1, WDFY3, RPS7, ZBP1, CLEC12A, RAP2A, CFLAR, MAX, IGFBP4, PLK3, CEP43, STAT3, MT-CO2, CYB5A, PLA2G2D, AK2, CMTM6, IRF8, BET1, CLIC1, GAPVD1, SNX27, ATP6AP1, MBD2, B3GNT8, TGFBR2, CELF1, BORCS6, RNF130, SNX6, LPL, IGF1, CHCHD7, TRIP12, GNL2, SRSF3, SCAND1, SLC39A7, JUNB, DNAJB9, RPS5, MAP2K7, RFK, RPL23A, GLTP, DUSP5, EEF2, SSB, SYPL1, ITGAX, NISCH, TMEM86A, CBL, CSNK1A1, CD68, SELENOP, ASB2, PSMB9, GNL3, SERPINE2, SGK3, EMC3, SVBP, SOX4, PSMD8, EVA1B, PPCDC, GBP7, PLXNB2, HPSE, CD72, DDX6, SP100, FN1, ERH, EIF3I, ELF1, LYVE1, PLEC, TRAPPC1, PTGS1, CYC1, POLR2A, RAB11A, S100A4, NDUFA12, SEC22B, LYL1, SPSB1, MIF, PIN4, MVB12B, QKI, ANXA6, PARVG, FLI1, RIT1, RPL15, SLC38A1, LTB, NMT1, CRIP1, CX3CR1, TGM2, GPR65, SGK1, NEURL3, GAS7, ABI3, NSF, OSM, KDM7A, STAP1, RPL13A, CTNNA1, JAK1, TOM1, ASS1, TNIP3, MAPK1IP1L, NECAP2, TREM2, LGALS3, RAN, CTNND1, CNBP, KXD1, MAF, MIEN1, ATXN7L3B, RPL10, PSMD2, RPS28, RGL2, MAN1C1, SYNGR2, EID1, HSD17B11, CD81, MFSD11, NEU1, DCAKD, TRAFD1, TMBIM4, SH3BGRL, RAB20, TCEAL9, NUDT16, S100A13, PRKCSH, NPM1, POLR2K, TCF4, PTAFR, RPL19, FEZ2, IRF7, COPRS, NOTCH2, NT5C, NPNT, NADK, HNRNPH2, DOK3, SDHA, RPS26, ROMO1, MINDY2, SLC35H1, ADRB2, GPR35, ABHD12, JARID2, TRAPPC5, SNAPC5, LRP10, CALM2, CCDC86, TLNRD1, ETHE1, HNRNPH1, MPP1, TRIB1, VPS35, UBE2I, COMMD4, OXA1L, UBL3, WWP1, NRP1, TAGLN2, LMO2, AGFG1, ALDH2, ITSN1, HAVCR2, AKAP13, TMSB10, CAPZA2, CLN6, OASL, FUCA1, OTULINL, SLC29A1, ASPH, TAP2, CREB5, UBE2L6, PRXL2B, CD44, CIAO2A, COX17, CEBPZOS, ATP6V0E1, IFNGR2, SLC3A2, AHNAK, CFB, DNAJB11, MAP3K8, DNASE1L3, KGD4, AGTRAP, ROGDI, CAPG, COLEC12, UQCRFS1, AIDA, NFXL1, COXFA4, RASGEF1B, TGFBI, PLAUR, TNKS2, ANXA5, RPS23, CANX, PDCL3, SPTLC1, RASSF3, IDH1, SYK, SSR3, HDGF, SLC38A2, SMIM3, SLC71A2, SHISA5, IGSF8, GPR146, HCK, EVL, PSMA1, TMA7, EGR1, ACIN1, EHMT2, ARHGAP18, DSTN, TAPBP, RAP1B, GPR141, RASSF2, RNF139, TMEM141, CCL5, HP1BP3, POU2F2, RPL10A, CD74, RAC2, KEAP1, CEBPB, ITM2B, CAB39, RTCB, CXCL2, RCN2, SDCBP, ITGB5, MT-ND3, PCMTD1, EIF4G3, HACD4, SUGT1, SMARCC2, SMAGP, GLG1, PXDC1, CYBB, CFP, MYL12B, ARHGEF6, HNRNPA1, NPC2, B4GALT1, FKBP15, FKBP2, DDX5, SAR1B, NHP2, SULF2, PBRM1, SCAMP2, CCL3, BMP2K, EMP1, IL6R, TARDBP, CARD19, PF4, BOLA3, SP110, GATM, ID2, IL1B, DST, VPS4B, RAB1A, TFE3, RPL21, COX8A, RPS2, MRC1, CLEC6A, TMEM50A, HSPA9, CAPN3, MATR3, NTPCR, PLK2, TIFAB, RHOA, PHB2, TXLNA, NRROS, CLEC3B, RPL35, SEMA4A, OSER1, HDAC2, KLF2, PAK2, ATOX1, NCF1, FUS, AMFR, RANBP1, LAIR1, CLINT1, MCL1, EHD4, TIPE2, SGPL1, ARPC3, TOP2B, FBXL5, SRP9, VIM, SNX4, THOC7, ELAVL1, MAFB, CCNI, APOE, EIF2S2, DSE, MRPL34, KLF4, CSF2RB, PNPLA8, ITGAL, POLD4, ITGAV, SERINC1, IKZF1, TMEM14C, UQCC3, PSMB4, PEBP1, CCL7, ABR, TUBA1B, GM2A, SELENBP1, ADAM9, BZW1, RAB5C, COPS9, NACA, CTC1, BRK1, SSR4, METRNL, GFRA2, ZFP36, ATP6V0A1, PKIB, KLHL9, PDLIM7, CSF2RA, CLEC2D, GDI2, FAR1, SLC25A4, TMCC1, RSRP1, RPL36A, ADGRE5, SKIL, UBA52, CSF1R, CDK4, MAPKAPK2, HNRNPA0, TENT2, GRK2, FTH1, GET3, RPS29, SMC3, SLC7A8, EFHD2, ATP6AP2, LAMP1, VDAC2, CDKN1A, FNDC3A, SPRED1, TMPO, SFPQ, EHD1, IL1A, CCDC34, PCBP2, WSB1, SAT1, FCER1G, TM2D2, EIF5A, NRAS, SRGN, HMOX2, PLEKHG5, CTNNB1, ADGRE1, GNS, REEP3, SEM1, LPCAT2, DEGS1, RPN1, DDX60, PTTG1IP, SRGAP2, LHFPL2, CNDP2, RPL7, RPL22L1, DPYSL2, SNAP23, OGA, RPL18A, TOMM22, GLRX3, BTG1, RPL18, SNX8, ADAM15, EMP3, RTP4, RPS6KA1, F11R, CCT2, COPZ1, ENO1, GNAS, TOR1AIP1, IER5, MPEG1, MYO5A, H2AZ2, CCND2, BLNK, PBXIP1, SLC29A3, NR3C1, B4GALT6, OAT, STXBP3, KDM2B, CHD7, NR4A1, LAG3, PTRHD1, ROCK2, IFI27, CTSH, EPB41L2, RNF145, C1QB, ATP6V1F, RETREG2, RPS21, ETV1, VAV1, KDM6B, HIGD2A, PPP3R1, LPGAT1, ZFAND6, LASP1, RPL6, CFH, ARF3, TMEM126A, IFNAR2, ST8SIA4, PALD1, OGDH, RPL36, ISG15, LARP1, CEBPD, HIPK1, PRELID3B, ARPC5, NRP2, ZCCHC24, DENND4A, VWA5A, LAMP2, TXNIP, RPL38, FOLR2, HPGDS, RABL6, CH25H, RPL31, RPS14, ESD, GPSM3

Column: Table_2.XLSX-Cluster_6_W8xW16-ID
Genes (604): SPP1, AP2A2, PPP4C, PDIA6, ARF4, DCUN1D5, MEF2C, SSBP4, RPL32, SNRNP40, AKIRIN2, OXA1L, KMT2C, XRN1, TMED7, LRP1, GHITM, HIP1, JUND, BUD31, ERH, TCEA1, HSPA1A, NSA2, SELENOW, EGR1, FBXO9, SLC25A4, CEBPD, RGS2, EMC7, TIPE2, DNAJB6, ANXA1, PRDX5, EEF1A1, TPM3, EDNRB, DDX41, ZNF106, COX7A2L, MYO7A, OCRL, CEBPB, SMARCC1, HPGD, CACNA1A, RGS10, ANXA5, RPL38, SGPL1, COPS9, ATP9B, USP12, RPS4X, DUSP11, DCK, DERL1, COPS5, CXCL16, LCMT1, AP2B1, KNOP1, FTH1, KLF13, ATF1, WDR26, LDHA, DDX17, RPL17, TWF2, FUS, KDM5A, MBNL1, ATP8A1, SLCO2B1, DDB1, ARPC1B, NTPCR, RPS28, DDX39B, LAPTM5, PBRM1, CCL2, RASGEF1B, EIF3H, SFPQ, CMTM7, ALKBH1, SLAMF9, SLC15A4, PLAC8, TIMP2, NXT1, SLC3A2, SS18, C12orf57, NACA, GPR34, KPNA3, ARL1, LITAF, TCF3, CYTH4, TNFAIP3, BST1, GNL3, PLIN2, SCAND1, GNAS, RPL18, AP1S2, WDR81, PRPF38B, ACTR2, RPLP0, PTPRC, ST8SIA4, HIPK3, IFNGR2, HPF1, NCKAP1L, ACER3, CAPZA2, TMEM258, RBPJ, PPP1CA, MAPRE2, SLC35B2, ALPK1, LASP1, COTL1, NSD1, DYRK2, HSD17B12, NCF2, ETFB, MLLT10, CCL5, ACTR1A, ARHGAP31, EIF4B, KCNK13, NOLC1, GPBP1, SULT1A1, SRSF3, CANX, SYNJ1, TUBA1B, DNAJA1, SMAP1, LMNA, MT-ATP8, ARHGEF1, MAFG, RUNX1, MAP4K4, CCND1, PTGS1, EIF4G1, MVB12A, IER3, ETNK1, LCP1, CFH, PTAFR, RPL12, MTSS1, CLTC, CHCHD4, TAGLN2, KCNK6, ACP5, HERPUD1, CPSF2, RPL4, CD63, PSMB6, MAN2A2, NFKBIA, TGFB1, YWHAZ, PIK3R5, IFRD1, PIANP, AKT1, EFHD2, CYP27A1, RAPGEF2, ID2, KLF10, MRC1, FABP4, NR4A2, ISCU, UBALD2, MON2, NCOA4, LEPROT, CXCL1, RPS12, RBCK1, NOTCH2, EVA1B, COXFA4, DAZAP2, CRIP1, NONO, ELF2, U2AF2, RPP21, HP1BP3, CHD2, RPS10, ACTN4, AAMP, QSOX1, SUMO3, IKZF1, CDK14, TET2, U2AF1, BCAP31, DARS1, DSE, ZUP1, SNRPG, FAM50A, PRKAR1A, HSPE1, FAM3C, GOSR2, BTG1, HAL, EIF4G3, RPL23, ZCCHC7, IGF1, RPS16, ITPRIPL2, TMX3, TMEM248, LAT2, RPL24, TOB2, CEMIP2, INSIG1, SRP9, POLR2K, UBE2M, GLB1, ADAM10, DNAJB14, TSPAN4, CRIPT, YPEL5, TNFRSF1B, NOP56, HSP90B1, MYADM, SLBP, SEMA4A, TKT, UQCR10, COX7B, KRCC1, CWC15, NISCH, CBX1, RPL31, IFI44, VAPA, USP9X, KAT2B, CHMP2B, EEA1, NDUFS8, PPP1CC, DENND1B, GNPDA1, AZI2, U2SURP, MCTS1, MAF, ARL4C, SSU72, TAF6L, CDKN1A, RPL6, WAPL, CDK2AP2, PF4, SCN1B, CLEC12A, SAR1B, SLFN5, PAK2, UQCRB, ADK, MSR1, HDAC2, SCOC, NFKBIZ, FIBP, DOCK11, RPL8, PGAP6, EIF3I, ELOVL5, WDR36, KDM2B, SMARCAD1, FRMD4B, RPL22, OASL, GAS6, FGD2, GMFB, CSRNP1, CCL24, RCC2, UBE2A, FERMT3, SPTSSA, SMIM19, B3GALNT1, APPBP2, IKBKB, TOR3A, ARRDC4, AGO2, LIFR, LIMS1, NHP2, GABARAP, HPGDS, PPP2R5C, RTF1, RPL9, LAMP1, MXD4, IDH3G, SRRT, EEF2, PLOD3, RTN4, RPS17, AGFG1, RPS20, SMC1A, POLD4, OGFRL1, RLIM, TIMM8B, ACP1, PEX7, PROS1, CACYBP, RPS15A, ACBD3, MTDH, TSPAN31, RPL14, IL1B, MT-ND4L, FNBP1L, RNASEH2C, RCN2, CKB, PCSK7, SP100, PPIB, F13A1, CORO1C, LBH, RPLP1, CLEC6A, OSM, NFIL3, PSMG3, SF3B3, CRYL1, UBL3, TMCC1, ATP5F1C, CLEC2D, RPL30, LRRC8C, SLC39A1, RND3, BCL2L1, KDM6B, WWP1, TPR, UTP3, RPL23A, RAC1, WDR18, VIM, EEF1B2, PRUNE2, LPL, MRPL21, CHMP1B, ADAM17, CD81, ARID4B, WDR82, NDUFA1, PTRHD1, RPS25, FLNA, JAK1, LPCAT1, VCP, CDC42SE1, MT-ND2, RACK1, SAV1, STAG2, GNG11, ST6GAL1, CCNL1, LYN, NFKBIB, SLC16A10, MAPKAPK2, IRF9, CHTOP, LTC4S, UBE2W, SDHC, LY96, FAM117B, TMEM243, RPS8, CMTM3, PSMD2, CCRL2, CGGBP1, OTULINL, SPAG9, ARL6IP4, IRF7, RPS6KA3, RPL18A, ARHGAP30, EP300, ASAP1, RPS7, N4BP2L1, PIP4K2A, B4GALNT1, NOSIP, LY6E, ITGB5, POP5, ZC3H12A, PTMS, DSTN, ORMDL2, ARID5A, RPS11, CTNND1, TAPBP, MGST1, TLE5, USP47, HPCAL1, SRP19, CTSA, FOS, TNS3, EIF3F, CREBBP, DIABLO, ANTXR2, PPT1, EIF3K, PSMA6, RPL10, TMED10, PSME1, STAG1, ISY1, UCP2, HSP90AA1, RPS26, CSF2RB, ARFGEF1, PIGP, TAP2, SDF4, RGL2, CYCS, ZFHX3, TUBA1C, GATAD2A, RPL7A, CELA1, VCAM1, HSPA9, PMAIP1, NPTN, EIF4EBP1, KCTD12, CCL8, ECM1, CASP4, WBP2, LNPEP, C4B, DRAP1, RPL28, SOD1, TRAPPC6A, RAB11A, HHEX, APP, CCL3, DCLRE1C, CD36, KXD1, ADAM15, GNAQ, GNAI3, RCN3, RSRP1, ZDHHC20, UBB, PSMB10, CNOT6L, HDGF, RAB5A, HNRNPA3, ETV3, ALDOA, GPCPD1, TCN2, RPL10A, SNX20, GLO1, PISD, RBM7, RPLP2, CLEC10A, TCEAL8, NPC2, MED10, RPL19, ADPRH, TLE3, WBP4, RPL3, VPS36, G3BP2, PPP1R12A, NAT9, KMT2E, ORAI1, MT-CO2, DUSP3, GATAD1, RAB20, PQBP1, CCL4, RPL7, SRSF2, EMC2, MAPK14, HYPK, PIK3R1, PUM3, SOCS3, PPA2, IMP3, SDHAF4, RASSF2, YBX3, HDDC3, RIN2, PRELID1, MTCH1, S100A1, UQCC5, AS3MT, PTPRO, VAMP3, STAT6, DDOST, RPL27A, GAPDH, TMEM86A, DCTN4, POLR2L, EIF3E, RAB5C, FCGR2B, BCAT2, RPL15, TPPP3, LGALS3BP, MAP3K11

Column: Table_2.XLSX-Cluster_0_W8xW16-ID
Genes (359): TMA7, CCDC124, NPTN, SLC6A6, RPS7, TSPAN3, OST4, PIM1, RPL32, LY86, ETNK1, ATP6V1D, PSMA1, TAP2, RPS17, RPL26, PRKACB, SNX3, PET100, CDKN1A, SMARCD2, RPS6, ANKFY1, PLAC8, DNAJB9, PPP2CA, TUT7, PTPRJ, CAPG, RPLP1, REPS2, ARPC4, RNF19B, CFP, RPL12, RPS26, SH3BGRL3, SPCS1, MT-ATP8, CEBPB, RPS25, G3BP1, HSP90AA1, RABL6, BIRC3, CTSC, NR3C1, CLK1, UQCR11, CAPZA2, MRC1, RPL10, IRF5, ZEB2, MAF, FUS, TRAM1, SNRNP70, NFXL1, RPL30, RBPJ, RPL28, RPN1, ADGRE1, MIER1, YWHAH, DUSP3, TENT5A, C1D, SNX30, PSME2, MAP2K2, SMIM19, SMIM14, CTDSP2, RPS16, RPL7, CD81, TNKS2, IRF7, CSRNP1, TMED3, CLEC3B, STAB1, VKORC1, RPS18, RNF5, ACO2, PAIP2, RPL10A, CLTC, AUP1, ZCRB1, RPL18A, TRAFD1, TNFRSF1A, MYO5A, GNAI2, PSMD13, GRK2, CALHM6, KLF3, PF4, MRFAP1, RAB24, TSC22D3, PTBP3, EDNRB, TOB2, WWP1, SOCS3, HEXIM1, CCL2, RPLP0, CD44, MCL1, RHOB, NARS1, SDC3, EEF1B2, COX17, ATP5F1C, RPS14, RPL24, ATF3, SNRPD3, NDUFC1, ROCK2, TYROBP, RPL27A, MT-ND5, CCDC12, LDHA, NFE2L2, RIN2, NCOA3, UBB, CTSH, NONO, CCL7, OGT, BIN1, CANX, IFITM2, ATP5MK, PIN4, TMEM205, JUN, GADD45B, RGS10, RBM25, RPL4, RPL31, RPL23A, SKP1, TXNIP, MAFG, GAPDH, GM2A, TNFAIP3, PI4K2A, LGALS3, RSRP1, KHDRBS1, MAX, PTPRO, HACD4, SRGN, DCK, HNRNPM, FAU, NR4A1, RPL19, NDUFA1, LTC4S, PNRC1, RAB2A, GBP7, SSR4, DERL1, DEK, TNFAIP8, RPL15, GNG5, SCARB2, VIM, PPP3CA, RPL6, PTPRE, C1QB, KGD4, CCL4, NCOA4, CBL, CALM2, PBRM1, CHURC1, RTRAF, MICOS10, RPS15, PTOV1, FEZ2, MBNL1, TSC22D4, KDM6B, SUB1, TREM2, IRF1, COX7B, MTCH1, HSP90B1, TGFB1, RPL23, ARPC5, YTHDC1, MINDY1, PRDX5, NDUFAF8, RPS15A, ZBP1, TMEM106A, ABHD12, EIF4E, CELF1, RPL8, PCBD2, SGPL1, NPL, SLC28A2, RAP1B, KLF4, GALNT1, CCRL2, ABRACL, BTG2, RPS20, NISCH, RPS5, CD68, IER3, LSM6, LCP1, RPS3, VPS4B, TIMD4, ITGAM, IFITM3, FTH1, WDR89, BOLA3, PLA2G2D, RPS8, RPS12, VWA5A, SSR3, CSTB, MAN2A2, CD83, ATP6V0A1, CXCL2, TIPE2, SLC9A9, ZCCHC24, DPM3, POLR2A, SLC25A5, TRIB1, CCL8, RPS23, CCNL1, ATP1B3, DDX60, SFI1, EVI2A, TMSB4X, SFPQ, RBM39, UBC, DSE, LPL, SNX2, ENSA, DPH3, NOP10, ZFAND5, CSK, RILPL2, TGFBI, ALKBH5, CALU, FOSB, CLEC6A, SAMD9L, SCAND1, OSTC, RPS13, STARD8, ST8SIA4, ACTR3, RPS4X, BNIP2, STAT1, LSM5, JUNB, ACLY, LY6E, SIGLEC1, ST13, RGS2, CCL24, RPN2, NDUFA3, SESN1, RPL21, NDUFV3, ATP5F1D, CCT8, NFKBIA, PTP4A2, COX14, DCTN2, SP100, SLC8B1, COX8A, ARL6IP1, YPEL3, CYCS, HCST, COMMD4, USF2, EIF3H, CLEC10A, GLG1, PPP1R11, RPL22, RPS11, HAL, RPL7A, CTBP1, CD36, TPPP3, TXN, PPP3R1, IFRD1, HSPA1A, SARNP, SRI, RAC2, LASP1, CLEC2D, ARHGAP30, MT-ND4L, CSNK1A1, ANP32E, TMEM234, CCL3, GSN, NDUFB7, STX12

Column: Table_2.XLSX-Cluster_3_W8xW16-ID
Genes (173): MT-ND4L, RPS24, CSRNP1, RPL22L1, RPS26, CXCL2, RPS10, TMEM176A, CTSD, RPL12, RPL5, CEBPB, ATF4, GNAS, RPL23, GRN, RPL27A, TAMALIN, EEF1B2, SCARB2, DUSP2, CREB5, RPS17, CD83, RPS15, TRPS1, UQCRB, LDHA, CTSS, MT-ATP8, TMEM243, TPT1, BLVRB, NCF4, RPL28, TLE5, RPL7A, ITGAV, HDGF, RPS21, HSP90AB1, PLA2G7, RPL17, STAP1, SCAND1, TRIB1, MAFG, SMAP1, ATF3, RPL23A, CREG1, EEF1A1, SELENOP, SOCS3, SERPINE2, RPL30, IGF1, OST4, BANF1, CTSB, RAP2A, PPP2CA, RPL15, CCL3, RPS16, KDM6B, MT-CO2, RPS13, TNF, PLIN2, PLD3, CX3CR1, NDUFA13, PIM1, ARF6, LPL, ACTB, IFITM3, RPL7, GNB1, MCL1, CYBA, SMIM19, CRTC3, CH25H, RNF130, CCL2, UBE2J1, PTMS, RPS25, RPL31, EEF2, GNAI2, HSP90B1, GAPDH, DENND4A, MMP13, PSAP, IL1B, HSPA5, GADD45B, RPS20, LY6E, CLEC6A, SIAH2, ARSB, NR4A1, CD63, CCNI, ITM2B, VCAM1, RACK1, ITGB5, EMILIN2, HPGDS, DST, ACTG1, FOSB, TGFBR1, PPP1R14B, CD74, ZFP36, IFITM2, MS4A7, BASP1, JUND, CST3, CCRL2, TGFBI, HRAS, ROMO1, SPP1, RAC1, SRSF2, ZMYND15, CYTIP, CCL4, CYRIB, NFKBID, ZFAND5, RPSA, TAGLN2, VIM, TPI1, FN1, TREM2, RPL19, MT-ND5, APOE, RPLP2, SNX20, RPS4X, MORC3, ACP5, CEBPA, PLK3, PRDX1, RPS8, TGFB1, OSM, RPL4, CDC34, SAT1, IER3, ARL8A, ATP5MK, ATP2B1, RPS12, MMP12, RPLP1, PSMB5, MMP14, TMEM176B

Column: Table_2.XLSX-Cluster_2_W8xW16-ID
Genes (363): CCL24, ADAM15, RPS4X, ATP5F1B, SLAMF9, MAPK14, S100A11, RPL10, CAPZA2, EGR1, CCL7, PGAM1, COX5B, ANP32A, RNF141, PPP2R5C, RPS10, RPL17, ZNRF2, CSRNP1, MT-CO1, ACTB, BSG, HNRNPDL, ATP5MG, LEPROT, ARHGAP18, HK2, HYPK, CCL2, RPS20, ESD, SUMO2, ELF1, MAT2A, ISG15, USP9X, SNRNP27, EIF3H, RPS17, SLC39A1, RPL19, IFNGR2, IL1B, ID2, ATP5MC2, CSF1R, CCL5, LSP1, RPL6, WNK1, TAF10, CDKN1A, RAB14, PAFAH1B1, PSMB9, USE1, RPS12, TENT2, MT-ND4L, RBM8A, RGL1, CFLAR, PPP1CC, SLIRP, CX3CR1, IST1, AP1S1, STAG2, LPL, MAP1LC3B, POMP, MT-ND2, KDM7A, SRGN, RPL28, SP100, CAP1, DNAJB9, SLFN5, MED28, MT-ATP8, COX7B, CD72, RGS1, PPIB, NUCLEOLIN, RPL18A, RPS13, PTPRC, PLIN2, PIGQ, COPZ1, RPL31, TNKS2, FAU, IFNGR1, ARF3, PTBP3, NDUFA5, RAB8B, SKAP2, RPL26, LAPTM5, SLC6A6, COPS9, EIF3F, CST3, DNAJC7, REEP3, WDR89, NOL7, CWC15, RBM39, PHB2, ITGA4, REEP5, HAL, CTSL, PGLS, TM9SF3, EIF2S2, MAP3K1, NDUFB2, RPL12, TOP1, IQGAP1, NDUFC1, FKBP1A, CLEC10A, SSB, FOLR2, RPL30, TGFBR2, OSTC, DRAP1, ELOC, ST13, RNPEP, SFR1, MRPS33, MEF2A, G3BP2, CAB39, BNIP2, H2AZ1, MYO9B, JAK1, CTSD, CD63, EIF4A2, IRF1, SH3BGRL3, PSAP, ARHGAP30, RPS5, ETFB, SLC25A5, HMGB2, PLA2G7, BIRC3, LUC7L2, MSRB1, ADAM17, SDHA, TOB2, HNRNPAB, ITGAM, MRC1, RPS14, TOMM5, PDIA6, PRDX5, CTNNB1, BTG1, RPS11, SMC6, GAPDH, PNRC1, RSRP1, SNRPD2, TARDBP, RPL27, NOP53, HSP90B1, MRPS21, RPL21, LNPEP, PPIG, DSTN, HNRNPA1, COX7A2, PPP2CA, LSM7, TRMT112, APBB1IP, TBC1D14, MAF, MRPL54, ARL6IP1, RPL24, EEF1D, PCBP2, RAD21, MRPL52, PKM, RPL23, SPG21, RPL5, HNRNPM, RPLP0, RPS26, RPL10A, MORF4L2, RTRAF, NR3C1, RPS15, HDGF, LAMTOR5, IER5, MAPK1, RPLP1, POLR2K, NDUFB5, STAT3, CCT8, RPL14, UCP2, SCAND1, PBRM1, RPS16, H3-3B, SPCS1, JPT1, IRF7, RPL35, HPRT1, CELF2, SRSF6, ANAPC13, HNRNPA2B1, PTMS, IRGM, HSPA9, CSNK1A1, RBMS1, PSMA5, CCDC88A, JARID2, ZNF106, EIF5B, RAB10, RILPL2, SDC3, CD52, APOBEC1, SLC38A2, CASP8, PIM1, SAMD9L, TAPBP, LEPROTL1, RPS15A, EIF4B, ATP2B1, CEBPB, GRINA, MRPL57, PPP1CA, MDH2, CCL8, SERINC3, TXNIP, RAD23B, UHMK1, SEC61G, LGALS1, CHURC1, HNRNPA0, CHMP5, ATP1A1, RPL9, RPL7, LIMS1, PABPC1, CLEC2D, DMAC1, CYTH4, RASSF5, PSMD13, RPL32, MAN2B1, SNRPC, EIF5A, UBE2D3, TM9SF2, DDX24, ARPC4, MOB1A, PLD4, TMSB4X, RPL7A, NXF1, TMEM14C, ETHE1, PTPRE, PTPN18, EEF1G, SGK3, TMEM50A, PID1, EEF1B2, UBALD2, IRF2BP2, CYB5A, VCF1, SBNO2, TXN, SELENOS, NDUFB11, DDI2, ABCA1, VTI1B, TMCC1, EMG1, CD36, KDM6B, CCNL1, DAB2, RBM7, TUBA1C, RPS25, FTH1, NDUFB10, CNBP, RPS24, TPI1, H3-3A, PTP4A2, QKI, RTF2, NOTCH2, MBNL1, RPL3, DEGS1, DYNC1H1, RPS7, NDUFA1, NPM1, RPLP2, PSMB10, CLEC12A, CCR5, TYROBP, SDHD, LCP1, CYBB, RBM25, TMBIM4, GM2A, RPL15, TBCA, ANP32E
